Paper: PMC13698827
Source: Rummagene, which extracts columns of genes from supplementary tables. Genes are given as human symbols even where the study used another organism, and not in the table's order.

Column: JCMM-30-e71420-s001.docx-2-Gene
Genes (30): ATG9B, ATIC, BIRC5, BNIP3, CCL2, CDKN2A, CX3CL1, DAPK1, DAPK2, DLC1, DRAM1, EIF4EBP1, ERBB2, ERO1A, FOS, GRID1, HSPB8, IFNG, IKBKE, ITGB4, MAP1LC3C, NLRC4, NRG1, NRG3, P4HB, PPP1R15A, PRKCQ, PTK6, TMEM74, VMP1
